Paper: PMC9513972
Source: Rummagene, which extracts columns of genes from supplementary tables. Genes are given as human symbols even where the study used another organism, and not in the table's order.

Column: 12866_2022_2643_MOESM2_ESM.docx-0-Strain
Caption: insoluble pigments appeared on plates containing M9-FA agar inoculated with eight cultured samples (Fig. **1**)  Additional file 2: Supplementary Table S1. Bacteria isolated from grassland weed rhizosphere
Genes (6): ATP5PF, F2, F3, F5, F7, F8
